Paper: PMC10098020 (part 2 of 2)
Gene lists read by software from the paper's tables and supplementary files (Rummagene). Names were converted to human gene symbols, whatever the organism studied; row order is not kept.

Column: Table_1.XLSX-SFARI_ROR_PC_dev_Cbr_ASD-SFARI_AutDB_2023
Caption: (e.g., ITPR1, NLGN1, NTRK2) or regulate processes affected in NDDs (e.g., CYP19A1, A2BP1, HSD17B10) (**Supplementary Table 1**)  Click here for additional data file
Genes (1370): DST, PIK3CG, PCDHA11, RHEB, NRG1, KLF7, LRP12, CTNNB1, PAFAH1B2, KIAA1586, CIC, DPYD, CSDE1, IKZF1, IL1RAPL1, DLX6, CDH10, KCNJ15, CNTN6, GRIK4, FBXO15, GRIK2, LILRB2, APC, ANXA1, BAIAP2, MTOR, TM9SF4, FAM135B, PNPLA7, NSD1, NFIA, HDAC9, ADAMTS18, CHST5, SEZ6L2, NSMCE3, PACS2, DIP2A, ZFYVE26, HNRNPUL2, TLK2, SND1, CTNND2, CMIP, CADM2, POLR3A, DNAH17, BRINP1, KDM1B, NAV2, RERE, TAF1L, DVL1, DPP10, H2BC11, FAT1, CD44, NDUFA5, NEGR1, SNX5, CAMK2A, HIVEP2, SRRM4, USP45, ASPM, GGNBP2, PPP2R1B, KCNT1, GBE1, GRPR, RPL10, MARK1, CDON, AFF4, PTPRC, DAPK1, DPP4, THBS1, GABRA4, MKX, CDH13, PCDHAC2, CAT, RASSF5, KIT, PSD3, ZC3H4, AGBL4, FOXP2, DUSP22, FBXO11, PAX5, GLRA2, TNRC6B, WWP1, LRP2, KDM2A, CEP290, ESRRB, DLGAP2, CHD1, NACC1, VIL1, UBE3B, DLX3, ZNF517, GRIN2B, ECPAS, CACNA1E, ABCE1, JAKMIP1, LRRC4C, CHRNB3, OPHN1, TUBGCP5, MEGF10, ANKRD17, MYOCD, PPP2R5D, GNAS, ABAT, CDK16, KMT2A, GABBR2, TRPM6, CCNG1, PHF12, CPT2, MCM4, PCDH8, MTHFR, PPFIA1, GPC6, MED12L, SLC22A15, APBB1, SAE1, CACNA2D3, PCDH9, SMARCC2, ERG, PREX1, RELN, GIGYF2, TRIO, RFX4, RAB2A, CACNA1H, TSC1, LMTK3, LRRC7, PCDH15, APP, LAS1L, YWHAG, POMT1, ITPR1, PACS1, ROBO1, SMURF1, THAP8, CMPK2, PHF3, BCORL1, SYT1, EPS8, RASD1, LRRC1, SLC25A24, FBXO33, KCNJ12, GRIN1, PTDSS1, PCDHA3, MYO9B, SHANK2, CHRNA7, JMJD1C, DIAPH3, NRCAM, USP7, EGR2, PABPC1, INTS6, SRSF11, SON, PC, DOCK4, PARD3B, TCF4, PEX7, SH3RF2, DHCR7, CEP135, CAMSAP2, ZBTB21, C12orf57, MBD1, CNTNAP2, P4HA2, CREBBP, KHDRBS3, PSMD11, CDKN1B, DEAF1, OR2T10, MSRA, FOXP1, BST1, SRPRA, FBXO40, NR1D1, ABL2, CHKB, PRKN, TM4SF19, DLGAP3, TRIM32, UBAP2L, FER, HS3ST5, TRPM1, KCND2, NOVA2, POGZ, CAPRIN1, UPB1, KMT5B, PECR, ZNF774, PTK7, RANBP17, NLGN4X, PDK2, SLC30A5, EPS15L1, SCAF4, PPM1D, MTF1, PLN, PRSS38, GABRA1, RNF38, KIF1A, MAP4K4, CHD5, AGO2, UIMC1, HNRNPU, SLC7A7, SENP1, RUNX1T1, TET2, DMWD, BRWD3, CACNB1, BIRC6, NLGN4Y, DNAH3, BACE1, RIF1, ARHGAP15, CTNNA2, DPP6, SIK1, UBE3A, KANK1, SETDB1, SCAF1, NCKAP5L, MACROD2, GUCY1A2, FABP4, AGMO, SHANK3, UBA6, SLC39A11, ACTN4, ASH1L, SETD1A, MAP1A, INPP1, PDZD4, PHF14, PCM1, SLC6A4, CECR2, CBS, HTR2A, KATNAL2, LIN7B, RPS6KA3, MARK2, DRD3, ZNF626, MBOAT7, TBL1XR1, NUDCD2, CSNK1G1, PHF2, MAP4K1, SETDB2, NIPBL, STYK1, SLITRK2, KCTD13, MINK1, GRM7, TANC2, HDAC4, PCDH11X, PHIP, TECTA, EP300, IFNGR1, PTPRT, CHM, WASF1, GPHN, MAP2, DYDC1, EXT1, DYNC1H1, CNTNAP4, HLA-G, CYP27A1, AVP, MYO16, TPH2, DDX11, CPEB4, DUSP15, GABRG3, SUCLG2, BAIAP2L1, PCDHA10, PER2, MYT1L, NOS2, SRRM2, GRIA2, SETD5, SOS2, TBR1, IL6, CLN8, JMY, PHRF1, EPC2, ELOVL2, SF3B1, NBEA, NPAS2, TFB2M, SHANK1, KCNS3, GPC5, MAGEL2, CDH8, TCF20, CCDC88C, NCOR1, WDR93, GLG1, H2AZ1, NELL1, PHB1, RHOXF1, CX3CR1, CACNA1A, VPS13B, VDR, TP53BP1, EMSY, MED13L, RAB11FIP5, EXOC6, CAMK2B, UBR7, SLC7A3, SLC7A5, ARX, PXDN, TRIM23, ARFGEF1, KDM5A, HOXB1, EPHA6, TRPC5, TAOK2, SRGAP3, SLC16A7, NUP155, BCL11A, TLE3, PTBP2, ARHGAP32, WNK3, SYN1, TFE3, RAD21, ARHGAP24, EPHA1, SBF1, NFIX, MYCBP2, APBA2, GAP43, WDR5, GRIN2A, PLXNA4, XPC, PRKD2, AGAP5, CACNA1D, CHD9, TNPO2, METTL26, ADRB2, CUL3, MAOA, AZGP1, HNRNPD, TSHZ1, EN2, NUAK1, TNPO3, KPTN, MAPK12, FABP3, ADNP, BICRA, ZNF548, TSN, P2RX5, DLG1, CLASP1, ITGA8, ALDH1A3, PPP5C, MED12, POU3F2, TRAPPC6B, SMG6, SCN5A, CUL7, ALDH5A1, TOP2B, ATP2B1, GPR37, HTR1B, MRTFB, KIF21B, NXF1, USH2A, AKAP9, SLC16A3, SOX5, MDGA2, DMPK, MCC, SPEN, CCNK, BTRC, HOXA1, SLC12A5, NFE2L3, KDM3B, ALOX5AP, NTRK1, TAF5, CCSER1, NTNG2, WDFY3, SLC29A4, H4C11, PINX1, H1-4, WNT1, NIPA2, PPP1R9B, ZNF827, CACNA1I, SHOX, CLCN3, EFR3A, IQSEC2, NINL, GPD2, SMC3, CUX2, CACNA2D1, UNC79, BRINP3, TBC1D7, NRP2, GABRQ, RAB39B, GPX1, SLCO1B3, RORB, DIXDC1, HERC1, CACNB2, DNM1L, ACE, STXBP1, IQGAP3, CCIN, RPS6KA2, GFAP, HDAC3, FABP5, DNAJC19, PCDHA2, PIK3CA, FGD1, GRID2IP, HMGN1, CDK13, PER1, DEPDC5, SLC1A2, MAPK1, OR2M4, GSK3B, NLGN3, BRD4, UCN3, DLX1, AGO3, PON1, TEK, CSMD1, ATG7, MBD4, SLC35A3, MYLK, ELAVL2, RUSC2, SCN8A, SYP, ESR2, MECP2, PCDH19, ADORA2A, MSR1, ROBO2, SLC6A8, CELF2, HTR3C, GRM5, LRBA, ANKRD11, CAMTA1, KHDRBS2, CC2D1A, NR2F1, TMEM231, DVL3, ABCA7, DLG2, TSLIG3C, H4C5, OTX1, WWOX, CDKL5, ARHGEF2, RBBP5, H4C3, PRR12, DNER, TBC1D31, SMAD4, PDZD8, CSNK1E, MIB1, EGR3, DOLK, MSN, SMARCA2, GAS2, NKX2-2, DCUN1D1, ARNT2, MFRP, PCCB, SERPINE1, KCNMA1, MAL, TRPC6, SGSM3, ADCY5, CHD8, AGO4, DGKK, TOP1, RNF25, ATRX, SLC25A27, PHF21A, KAT6A, GPR139, VWA7, IL17RA, CNOT3, SYBU, CNR2, AHI1, SDC2, MC4R, SIPA1L1, JARID2, SYN2, ZNF407, KMT2C, SEMA5A, PPP1R1B, CYLC2, KCNB1, KIF13B, DRD1, GRK4, RNPS1, LZTS2, TSHZ3, TSPOAP1, AHDC1, ATP8A1, PRUNE2, GRM8, PLXNA1, CNKSR2, PDCD1, AHNAK, REEP3, ZNF638, LDB1, SOD1, TH, NOTCH2NLA, ALG6, GABRA3, LEO1, NR3C2, ANK2, DGKZ, NRXN1, NTRK2, ASAP2, CAMK4, CHMP1A, ZMIZ1, PLCD1, HUWE1, MSANTD2, MCPH1, CAD, CDK8, MLANA, KIRREL3, MYOZ1, PAK2, NEFL, THRA, FGA, GABRB1, KDM6B, NUP133, FLNC, ENPP1, OFD1, SLIT3, IL16, LAT, ADSL, MTX2, PVALB, KDM5C, KANSL1, ANK3, DRD2, CBLN1, TRIM33, USP9X, CCT4, CADPS2, TERB2, SLITRK5, NRXN2, ATP1A1, BRAF, YTHDC2, PIK3R2, SLC22A9, PRR14L, MYO5C, GRM4, HACE1, DENR, GALNT10, OR1C1, CNOT1, SLC23A1, SUPT16H, CASK, HLA-DPB1, EIF4G1, PCDHA12, LAMA1, RAC1, EHMT1, C15orf62, CXCR3, GTF2I, NSD2, ABCA13, PPP3CA, HLA-DRB1, ETFB, ZC3H11A, ITGB3, TPO, FLT1, PTGS2, OXT, SLC4A10, PATJ, KCNJ10, SH3KBP1, SNX14, SLC38A10, SLC9A9, RGS7, CNGB3, NEUROD2, PRODH, SYNJ1, GRID2, ADK, CTNNA3, MEF2C, NXPH1, NR1H2, MYH10, PDE3B, CLSTN3, PRICKLE2, PJA1, DDC, ERBB4, BAZ2B, SDK1, RBL2, TNIP2, TAF1C, FRG1, POLR2A, RIMS2, UBL7, UNC13A, EXOC5, COP1, KCNK7, CRHR2, SSRP1, SNX19, TAFA2, TBCEL, OR52M1, NCAPH2, SLC33A1, HLA-B, KDM4C, PCDHA6, RBM27, ZNF711, SETD2, SGSH, CDK19, LAMC3, ST8SIA2, EIF3G, DCC, FAN1, HDAC6, PDE1C, LRP1, RAI1, RALA, TM4SF20, DOCK8, CADPS, DMXL2, OGT, ZNF559, SRD5A2, GADD45B, PCDHGA11, TDO2, CPSF7, DDX3X, ERBIN, FABP7, NCKAP1, RFX7, TOMM20, INTS1, SCN7A, PYHIN1, TTI2, CHRM3, TBX22, ACTB, LRFN5, EXOC6B, ATP10A, ARHGAP33, CTR9, CNTN4, PHF8, SYNGAP1, CEP41, TCEAL1, AMBRA1, IGF1, TRAPPC2L, CD276, FGFR2, KLF16, CYFIP1, KDM6A, TAF6, TNRC6C, MCM6, POT1, MYO1E, ADGRL1, SNAP25, ASMT, PCDHA5, CA6, CIMAP1D, PTPRB, EBF3, NCOA1, AGAP2, KNG1, LRRC4, HDAC8, KCNA2, CAPN12, YEATS2, MYH4, BMAL1, ATP2B2, SET, CHAMP1, ALDH1L1, LZTR1, SMARCA4, FBRSL1, CNTNAP3, TBC1D5, TOP3B, TNN, SCN10A, PLXNB1, GNA14, SKI, ZSWIM6, PCDHA7, YWHAE, QRICH1, ATRNL1, PLXNA3, NFIB, PCCA, ABCA10, IFNG, FRMPD4, PTEN, OPRM1, PGLYRP2, SIN3A, FGFR1, GAN, MAPK8IP2, PRPF8, DSCAM, EPHB6, RIMS1, ZMYM2, CLCN4, GABRB2, DNMT3A, UBE2H, HECTD4, LEP, VAMP2, MUC4, ZNF385B, ZBTB7A, PAX6, GRIK3, CD38, DLGAP4, NTRK3, TCF7L2, CPZ, EIF4E, TRAF7, ANKS1B, MBD5, SYCE1, RIT2, KDM5B, PAK1, ZBTB16, FRK, PRPF39, IRF2BPL, DOCK10, MEMO1, CHD7, RNF135, DDX23, MET, ELP2, NF1, LRFN2, VEZF1, KMO, GRIA1, WAC, MYH9, TRAPPC9, ARID2, NAV3, RBM8A, GRM1, ADSS2, NEXMIF, PTPN11, CSNK1D, KAT2B, HNRNPR, LNPK, VIP, SYAP1, CORO1A, IL1R2, DOCK1, NRXN3, PALS2, TMEM39B, KDM2B, KCNQ3, EEF1A2, HDC, ZMYND11, SH3RF3, DISC1, CACNA1B, MSX2, TYR, BCAS1, HNRNPF, NPFFR2, HEPACAM, ADCY3, PRKDC, CTCF, ASS1, FCRL6, SORCS3, HTR3A, MAGED1, SLC30A3, SPAST, PLAUR, GOLM2, CHD2, SLC9A6, SATB2, SLC27A4, PCDH10, ADORA3, MAST3, PPP1R3F, SCN4A, XRCC6, CADM1, IL1RAPL2, NOS1, DIPK2A, ARHGAP11B, RORA, ACTL6B, MED13, YY1, PIDD1, NAALADL2, SLC24A2, SLC25A12, ASTN2, CNTNAP5, GRB10, VLDLR, CDH11, FGF14, CLSTN2, UTRN, ILF2, SLC45A1, RPP25, MUC12, NLGN2, TMEM132D, MEGF11, MTR, PRKCB, KRR1, CDH9, FGFBP3, KDM4B, STAG1, GRIK5, NEO1, PAFAH1B1, SEMA3F, DDX53, MOCOS, SLC6A1, OCRL, SYNE1, GSN, ARHGAP5, TMEM134, ACY1, KMT2E, CGNL1, SLC22A3, CD99L2, SPRY2, AR, P2RX4, PSMD12, SCN1A, SMARCC1, FOXG1, AGO1, ZNF462, ZBTB20, AGAP1, BBS4, MAPK8IP1, GAB2, OTUD7A, VASH1, SPARCL1, ZNF292, DCX, PCDHA13, SLC1A1, IL17A, DLG4, LAMB1, RSRC1, RNF8, MNT, GLO1, SLC35B1, AFF2, CACNA1G, USP30, KCNJ2, HNRNPH2, MED23, USP15, PRKD1, TET3, COL28A1, SCN2A, TBL1X, GRIP1, XIRP1, AP1S2, SCFD2, LRP2BP, RAB19, UBE3C, SASH1, DYRK1A, IMMP2L, NOS1AP, EIF4EBP2, UNC80, GALNT2, RALGAPB, RAD21L1, DYDC2, CSMD3, ADA, ZWILCH, SNRPN, TAF1, MBD3, GABRA5, CACNA1F, LRPPRC, TGM3, ARHGAP31, HIVEP3, YWHAZ, PLCD4, KLC2, GLIS1, PDE4B, CDK5RAP2, RAB43, GSTM1, F13A1, BRSK2, WNT2, HECW2, LDLR, ACHE, EPHB2, NIPA1, GAD1, POU3F3, KRT26, SPP2, GABRB3, TAOK1, KCNC2, EXOC3, BCKDK, ZMYND8, DMD, NTNG1, FXN, TMLHE, MEIS2, DPP3, SRCAP, SLC6A3, DIP2C, TSC2, LMX1B, RLIM, EPPK1, GIGYF1, AVPR1A, MSL3, TRRAP, CUX1, PSMD10, RIMS3, SAMD11, LPL, AMPD1, HDLBP, HTR7, ICA1, CHST2, SMC1A, ARID1B, STX1A, CLIP2, BTAF1, SCN9A, TRIP12, ITGA4, ZSWIM5, FAM47A, CNTN5, SATB1, NLGN1, HCN1, ATP1A3, PHF7, NAA15, BDNF, TERF2, FGF13, PTCHD1, UPF3B, PCDHA1, FEZF2, PTGER3, XPO1, ATXN7, GALNT8, UBR1, GALNT14, HSD11B1, ST7, HLA-A, SLC25A39, BMPR1B, KATNAL1, CLTCL1, GNAI1, GALNT13, UBN2, BICDL1, TSPAN17, AP1G1, SNTG2, PLCB1, TAFA3, HRAS, CYP11B1, TNS2, TBCK, MAPK3, SCP2, CASKIN1, FOLH1, SYT17, SYNCRIP, GRID1, BRCA2, STXBP5, ARF3, STAT1, CARD11, KIAA0232, RFX3, KCND3, VRK3, KIF14, SETBP1, ELAVL3, PCDHA9, UBR5, TAF4, PCDHA4, AP2S1, DDHD2, GATM, AMT, ARHGEF9, DAB1, HNRNPK, TERT, ANP32A, TSPAN7, GPRASP2, AGTR2, PRKAR1B, ITSN1, ASB14, CSNK2A1, EP400, PAPOLG, ADARB1, DLL1, UPF2, DPYSL3, PBX1, DCTN5, ESR1, CCDC91, CELF6, PSMD6, MYO5A, SETD1B, KIZ, GDA, ZNF713, DPYSL2, NR4A2, AVPR1B, RAPGEF4, PDE4A, CSNK2B, ELP4, ATP6V0A2, HYDIN, EML1, UNC5D, NCKAP5, BIN1, SYT3, MYO1A, TBX1, MAOB, FHIT, ZNF804A, CAMTA2, OXTR, GPR85, VSIG4, KCNQ2, PCDHAC1, GNB1L, EPHB1, CASZ1, ARHGEF10, FMR1, CHD3, TBC1D23, PPP2CA, PRKCA, PAH, PCDHA8, G3BP2, DLGAP1, SOX6, KLHL20, C4B, PITX1, USP9Y, GPC4, WDFY4, CDH22, TSPAN4, TTN, PLPPR4, RBMS3, ODAD4, MBD6, AUTS2, ITGB7, SH3RF1, CNR1, HOMER1, ASXL3, DAPP1, HERC2, FBN1, SIN3B, PTPN4, KIF5C, KAT6B, BRD1, RB1CC1, GRIA3, LEMD3, CTTNBP2, STK39, DLX2, CACNA1C, SYN3, CDC42BPB, GABBR1, GNB2, SPTBN1, POMGNT1, DAGLA, APH1A, POLA2, CNTN3, WDR26, PRICKLE1, ZNF18, KCNC1, SLC25A14, PEBP4, DNAH10, CELF4, ERMN, SLC13A4, BCL2, HCFC1, DHX30

Column: Table_1.XLSX-SFARI_ROR_PC_dev_Cbr_ASD-Sarachana_ROR_targets
Caption: (e.g., ITPR1, NLGN1, NTRK2) or regulate processes affected in NDDs (e.g., CYP19A1, A2BP1, HSD17B10) (**Supplementary Table 1**)  Click here for additional data file
Genes (2355): RFT1, POLD1, USP5, SOD1, NBEAL2, PLXND1, KCTD17, CKM, CNTN1, RPTOR, TMEM121, OR2L13, INHBC, PRDM10, ZFAND6, TSHZ2, ESPL1, WASF1, RPS21, GGTA1, TAGAP, KIT, DMD, OGT, RTN4RL2, PPP1R9B, PICALM, OR52K1, TCEAL8, TEFM, TUBB6, CD101, MUC20, SDC4, PURG, CNTN3, ARHGEF2, RFX3, ZNF287, MYC, MED14, SMPD1, ZNF573, FSCB, PRPS1, FAM199X, KRTAP10-6, TXNL4B, ABR, PTP4A2, PTPN3, AWAT2, PLPPR5, CARF, ZNF607, SYT8, HESX1, GRAP2, METRNL, NPPA, IL21, ZNF544, GFI1B, ZNF346, PUS1, CRIP1, GLDC, DNM3, FZD4, GDPD5, PXK, REP15, TMEM185B, CYP4F3, DOCK6, KRTAP5-11, COPG1, GOLGA4, CAPRIN2, OR56B4, CCL17, NACC1, SPARC, CD59, APH1A, UBE2G1, SLC38A12, ELOA2, ZNF219, RAP1GAP, ARMCX2, SCAMP3, SAPCD2, FOSL2, OR56B1, CCSER1, SELENBP1, PPP1R3D, SLC22A13, BHLHA15, BCLAF1, ZMYND8, CYRIB, ODAD4, JAKMIP3, CAMKK2, NEURL1B, OR2S2, TAMALIN, AANAT, FSHB, NAA30, SYNE3, ACAT1, PSME3IP1, GNG2, ARL14, AGPAT3, COL8A1, ADCY5, MACIR, KIAA0825, PRELID3A, TRMT44, UGT2B17, PDLIM2, COPS7A, PCDH19, VGLL3, PTK2, CXCL5, RPS17, SMPD3, GRIK3, OTOL1, CLDN15, APBA2, PRSS2, NTS, ABCF2, EBF2, DNAH12, STARD8, MCHR2, ELP5, AMBRA1, DPEP1, CEP89, DUSP23, C9orf72, SPRR3, ADAMTSL4, UBE2Q2, TMEM132A, MEGF10, PMAIP1, MRO, AP3B2, SEMA3F, RAB3IL1, NTRK1, SLTM, SCNN1A, ARHGEF10, RETREG1, NDUFB11, KIF26B, ABCC8, MTSS1, TTLL5, ARHGEF19, MYO18B, SLAMF6, PHF20L1, MAP7D3, SMTN, OVOL1, ZNF599, CERKL, IL3RA, GALNT15, KRT77, SLC30A9, USH1C, KAT2A, TCAF1, ZNF385D, B4GALT3, MPZL1, IFNK, E2F1, PIERCE1, C5orf58, GCOM1, MGLL, MAGI1, CDK5R1, ARL9, SYT16, CDC42BPB, PEX26, SMC3, KATNB1, PLCD1, AFF4, TEX101, PRELID2, WFDC12, DIRAS3, WBP2, CDH8, DBX1, TCF3, LRRK1, ABCA3, TRMT10C, MAP3K7, BCOR, GGT5, RASGRP1, TMEFF2, BMAL1, BAIAP3, GSN, NDRG4, LAPTM4A, IRX1, TOMM40, LRFN2, SERPINB13, CDC42SE1, NEIL3, TGM7, RLIM, IRX6, CNKSR2, MS4A2, CYP4A22, ZNF267, UGT2B15, MARCHF9, CARD10, POPDC1, NHS, LARP1, DPH5, POLR2C, ATP5MK, DNASE1L3, TM4SF20, FOXA2, WNK2, PCNX2, MRPL42, A1CF, FUT8, SPIN4, TRIM10, LYRM9, CRIPTO3, IGFBP1, CUL2, TMEM252, MLN, CXCL17, GPR26, ZBTB12, NLRX1, SLC25A37, RARB, RPS3A, FLRT2, FCRL2, GJA3, RIPPLY2, STX3, SDR16C5, TFEB, MAB21L2, SERP1, SIGLEC11, RPAP3, CEP57, C2orf68, ORMDL3, BDKRB2, HSPA12B, MED31, DAB2, BLOC1S2, PCDH11X, HACD2, NOS1, PRCD, PUM3, PARP3, ARL8B, WHRN, TUBA4B, PACSIN3, SCRN2, DSC3, ACAT2, TMEM9B, ATRN, REL, KLC2, CTXN3, FMN1, FBXO38, GATA3, KRTAP5-4, NDUFAF6, NRF1, FNDC1, MAOB, TMEM89, KCNIP2, DIPK2A, MIMS1, DEFB123, C5orf15, POTEH, ADGRB2, LRTOMT, KIF20B, TSPAN18, PLPP2, PSMD9, RPP25, SEC16A, SFMBT1, SORBS1, HOXB3, COL23A1, GPRASP1, LTAP1, KCTD3, USP24, YIF1A, SERP2, AURKA, TPK1, VSIR, TES, UBE2Q1, GARIN5B, MTR, CR1L, KERA, NFYB, ANKRD10, STK32A, EXOC6B, POLE, SNTN, AK9, ENPP6, MPC2, CCDC70, FAAP24, COX5B, SPHKAP, NKRF, CUX1, CCDC28B, NOL7, TMPRSS7, NCF1, APBA1, TUT4, BARD1, MPPED1, AP3D1, SMPX, KCTD1, HEMGN, DNAH1, KCNS2, INTS8, LCK, PPTC7, LRRC15, RNF186, ZNF140, JAM3, DCAF8L2, ZNF784, DOCK10, DUSP9, TNS1, ICMT, GDA, CCNJ, EIF4E3, SAMD4B, TMEM128, BAHCC1, PTP4A1, EPM2A, GSTM2, SEMA6D, NBPF9, CCNY, MATN4, ZFP41, CYBC1, PGBD5, CYLC2, TBC1D9B, HIGD2A, CEP152, APC2, GPR35, PLAGL1, SPEF1, IL15, MRS2, ASB14, DAPK2, CCNL2, DNAH9, ZNF670, CAMSAP2, POU3F1, CFB, DAOA, GEMIN7, TRANK1, FER1L6, LYN, MMP28, PALM, EPHB2, LIMK2, MIER3, MARCHF6, IL16, PTPN7, MACF1, RAB6A, NEDD8, BORCS6, MIA, FCN2, DLX3, SLC35D4, FGFR2, ZBTB10, ACTL6A, ACTL6B, BATF3, VIPR2, PARN, SSH1, IGSF1, CCKBR, ITGAD, RGS22, FLT3, KIRREL3, DYRK2, CILP, NDUFS8, SLC34A2, EXOC7, DSC2, FOXS1, RFXAP, OR6F1, TLE1, MAP3K2, WNT5B, RAB2B, MRGPRE, CCBE1, FOXG1, HHIP, TMEM39A, SIRPA, ZNF165, RNF207, STRADB, MATN3, DLL4, UCN2, GSC2, P2RX1, BTBD16, RAC2, FAM178B, LRRK2, METTL26, HCFC1, ITGA1, COG2, NTSR1, SETBP1, FAM204A, KIF2C, PAQR5, GAR1, UBALD1, FAM120B, ASPN, MET, SEPTIN8, CREM, MED30, TRAK1, RAB20, DENND2D, ARID4B, BCR, PROP1, NSD2, MRPS24, PIK3IP1, GPAT4, ETFRF1, PDE12, LAMTOR4, NDN, IMPA1, DALRD3, YTHDF1, CEACAM21, FRMD4B, TULP2, ONECUT1, ANKRD9, TMEM163, GRB10, MSR1, GSE1, GPATCH8, IBTK, OR4K15, EFCC1, PNPLA8, HLA-DOB, WWP2, PRSS21, CHST9, KCTD18, PCDH8, EOMES, NEK6, TAL1, SPMIP6, MYLK4, ROR2, ECT2L, SNX20, LAMA5, SKOR1, PSMA8, DAAM1, SPTLC1, ZNF2, IQCH, NLGN2, IQSEC1, P4HB, SLC12A8, TRIM64, WDR13, RTN3, SOCS3, CCDC7, TMCC2, RASSF1, CDH19, GSC, PI4KB, EHD4, KLHL29, TEAD2, INPP5K, ACSM4, CHD3, USP18, TREM2, CIROZ, GNG12, CLCN4, MKKS, RABAC1, MAP2K5, RAB36, JAK1, SMARCD1, EIF4E, FREM2, PRL, NCKAP5, THEM6, WASHC5, SUN5, SHCBP1, TOGARAM1, DHRS11, OR5J2, TBC1D3B, RBIS, MERTK, HAPLN1, FOXD1, TUT7, PPP2R2B, DDOST, CCDC39, THTPA, PEX6, HLTF, IFT46, NDOR1, GPS1, PITPNM1, CLVS1, SART1, GMFB, SLITRK5, IP6K3, PROSER2, SLC7A2, CS, MGMT, PDGFD, ZFYVE9, PKD1L1, OR14I1, FBXO30, CD28, RHNO1, SHROOM4, GOLGA6A, MAT2B, CARMIL3, H2BC26, CDK10, RPS6KA5, SERPINA11, GAST, USP19, SIAH2, AQP5, SPSB1, CLDN7, SPMIP7, RGS16, LHCGR, CMAS, CASP10, SRGN, HHIPL2, TSPAN16, SEPTIN3, SPEG, TM9SF2, GIPC3, SERPINB5, ITPR1, KCNE1, TDRD7, CFAP144, FOXF1, TET3, SCARA3, AP1S3, DTX2, STRC, SERPINE2, CRKL, SOX8, SLC44A5, PMS2, TBC1D7, HMGB1, ZSCAN32, MTRFR, CYP2A7, BEND5, IKBKB, SLC1A3, TXLNA, FEM1C, FGL2, NKPD1, HINT2, RAB8B, APPBP2, ZMYND15, ZNF223, RAPGEF5, FOXF2, KCNK17, APOBEC2, C1QL2, PPIG, SMARCA2, FAM219A, ITGAE, MXRA8, ADORA3, LPIN3, NINJ1, ANKK1, HOMER1, PTGFRN, OSBPL5, CPNE6, TMEM14A, LCE2D, ROBO2, RASGRP3, SLC31A1, HSBP1, DMRT3, ASPG, EDAR, SLC30A1, ENKUR, MTMR4, GPSM2, ZHX2, NUP205, ZNF837, ZNF697, NDRG1, ANK2, SPATC1L, C10orf105, AQP9, HTN3, AGAP3, NTRK2, SLC7A8, GASK1B, DHX29, GLRX3, ABHD4, PAPLN, COX10, OR10H2, EFHD2, ZBTB24, UBE2N, CSN1S1, FOXP4, TSC22D4, STX6, TENM4, SETD7, KLC1, MAGED4B, EEA1, MUC1, NECTIN3, LONP1, SINHCAF, GPR155, LCN6, XBP1, SOCS1, LHX8, NRBF2, MYEF2, HOXC6, TMEM169, HCRTR2, KRT72, TMEM80, NCOA1, MOCS3, DEFB129, FGL1, CELF2, LMO1, ZIC3, TIAM2, ADORA2A, CRY2, SLFN13, TYR, WDR20, NCAM2, SSX3, CDKL1, IRF2BP2, ZFYVE28, HMGN4, CFHR3, DEFB104A, KCNQ2, SATB1, FAM170A, KIF16B, BBOF1, FAM20A, GPR135, CTNNA2, UROS, PPP1R3E, DNAH3, IRAG1, ZNF738, PARS2, SPPL3, SLC2A13, WAPL, SYNE2, IFNAR2, NPL, SCAPER, DUSP2, FLNC, CADPS2, MAP3K20, SH3YL1, ZNF558, LRATD2, ATN1, SKIL, AP2M1, RNF113B, PRLR, SLC9A3, CASZ1, DENND2B, PRR5L, PEAR1, ATXN7L3, HK1, KDR, PTHLH, OPN1SW, DCLK3, RIF1, ANXA8L1, TMEM171, PARD6B, RIMS2, CYP11A1, TMEM87B, RFPL2, COL2A1, TAS2R60, CALML3, RHO, PLCB3, NACAD, DLG5, OGFRL1, CNOT10, SGPP2, HOXC12, PNRC1, RASSF2, FOXJ2, TPD52L2, MC2R, NETO2, TNFSF12, SNX3, CHST6, CSF3R, LRCH1, CYP2B6, CUL1, SESN3, EIF4E1B, FRRS1L, PRICKLE1, KLHL23, CPOX, PLEKHA7, CAMKV, MDGA1, GTPBP1, POMP, NCOR2, GLDN, BBS9, SLC12A5, C2CD2, MARK4, DEFB127, ETV3, CRTC1, PHTF2, NUP107, TAB1, CYP2A13, USP13, PAMR1, BTBD18, VCF2, LTF, RBM47, ATXN7L1, EPB41, ZCWPW1, AGO2, SELL, CCNE2, CITED4, CLDN12, MAPK10, CLDN2, FKBP2, EEF2KMT, ZNF74, UTP20, IL9R, NLRP2, SERPINA9, ACSL4, NUMBL, UBE2L6, BIVM, MORC1, IHO1, CBX3, GPR4, KRIT1, COL18A1, TSBP1, CREB3L2, NEGR1, NR2F6, DDX31, JADE2, INTS1, GLB1L, FBXL5, RCN2, CLBA1, GCAT, ADGRG1, CBX4, MCRS1, HOXD8, MTPN, LMCD1, BDNF, TRAPPC11, HOXB1, DIRAS2, OR9Q2, FAM135B, NTMT1, DCHS1, ACSL1, PILRA, C1orf210, ZNF397, TMEM151A, ZNF667, PDPK1, CDKAL1, AMER3, ROGDI, ZYX, ACRV1, PFKM, VPS25, CCM2, BCAS3, CYP26B1, CSNK2B, MYOZ2, TBL1XR1, TMEM70, CTNND2, PYGM, PHYHIPL, PCOLCE, LRRC39, SLC35E3, TMX4, MLPH, OCSTAMP, IRF3, RNFT2, HILPDA, MEIS1, ACP4, ZNF32, WDFY2, SRP54, ASS1, ZNF180, FURIN, VAMP8, ERG28, IGF1R, LYZL6, GPD1L, GLCCI1, LRRC49, THRA, SLC35H1, KICS2, VPS16, NOP14, HEBP1, TTLL13, KRT78, ATP2B2, GYPC, SRCIN1, C1QTNF3, GADD45A, SLC19A3, FRMPD2, CACNA1C, DLGAP2, GALNTL5, TTC29, ALDOB, HNRNPA0, CHST1, NFAT5, RSPH6A, TNS2, CX3CR1, AKAP1, SHISA2, ITIH1, ZNG1B, GTSF1, PTPN5, C1QTNF1, KAZALD1, MYO1C, LIMD1, ARHGAP6, CXXC5, C1QTNF7, LMO3, MBNL3, CBR1, IGF2BP2, RPL28, ECH1, TRPC1, RFX5, STYX, BLTP1, PHF19, ELOVL7, UTP25, PJA1, MAPK7, SNRNP25, OR5M3, DKK1, ATP6V0D1, ARHGEF10L, FYB1, LCP1, CHRM2, GRK5, DGAT2L6, PYY, SLF2, RER1, KLF4, CHRNG, TIGAR, ARR3, CPEB1, VWA3B, MALL, ERCC6L, ZNF565, SLC5A6, FGD3, SLC41A3, IRF8, TMEM205, PI4K2B, ATP23, VEGFA, ABTB3, ODR4, DHX33, SFT2D1, REG3A, COL1A2, MYCBP, SNRPD1, OR1C1, IMPDH2, OLIG2, SYPL1, BCAP31, PPP1R14A, TMPRSS5, FAM227B, CD226, SCN5A, ADAD1, LIN28A, DVL2, CFAP53, CACNA1S, TNFRSF11B, GPR65, ARF4, IFT20, AGXT2, TRIO, DAZAP2, METTL17, SP6, ALDH3A1, RCOR3, PEBP4, MUSTN1, RAP2C, SPATA31G1, GARIN6, CRELD1, SYN3, YTHDF3, TCP10L, IPO7, GLMN, LCE1C, PDRG1, CENPC, VN1R4, RND1, FUCA2, CAPS, TUBB2B, OR4C6, OR5M9, MARK2, PTTG1IP, MYO9B, DTX4, MTM1, SCUBE2, PACS2, ZAR1, ADAMTS13, PPM1J, PDIA3, ZNF197, BIK, CHST2, PGRMC2, GPR141, HS3ST3B1, OR10AD1, RIMBP3, ATF1, RARG, CFP, PYDC1, INTS3, SGPL1, DHX16, CCDC141, NINJ2, MYLK, EMC8, AKR1B10, SLC25A28, POU2F1, CCDC62, CCDC91, SSX7, FUT6, FDCSP, USP7, DSG1, SH3D19, PPEF1, TMEM259, RNF20, TMEM167B, HABP2, HYLS1, MOCOS, TEX261, LIAT1, SEMA7A, PDK4, GLS, SMCHD1, OR51E1, HTR5A, MAK, LURAP1L, MKX, SNUPN, TMEM87A, PTGR3, HIF1A, ZKSCAN7, FCN1, ACTL9, KCTD16, DIABLO, TFPI, AKAP13, XAF1, KCNA6, SERHL2, PSMB11, SLC6A15, PSME4, SLC20A2, CTRC, KYAT1, HCN4, ZNF282, GLT8D1, WDR49, FMOD, THBS2, SFR1, PLA2G3, MEI1, ANKRD6, HK2, EIF4G2, HKDC1, KREMEN2, AMBP, QTMAN, TRIM65, CIMAP3, LIME1, MFNG, KCNS3, PSAT1, POMK, MB21D2, CYP19A1, KRT17, TBC1D16, TOP1MT, BID, DSE, TESK1, CEACAM1, ZNF281, CARD11, NR3C2, GRB2, EFHC1, ZMIZ1, DIPK2B, CCL3L1, DEFA5, CHRDL2, ASB16, BMP4, PLAT, PPP1R1A, TUB, FOXH1, TEX264, NOL12, LBR, KCNC1, CRHR2, MUCL3, CTH, C11orf86, KRT16, ZNF83, BAD, SAMSN1, FBXW7, USP3, SIGLECL1, ST3GAL1, OGDH, HOXC4, ABCC5, PTPN11, CHI3L1, PTPRM, CCL27, HBP1, EBF1, BPIFB6, CNTN4, MOSPD3, ARPC4, MIEF1, PURA, ESAM, RAB11FIP5, MFN2, MSANTD4, DLX4, ASXL2, CCDC25, CENPF, CAPNS1, MAGI2, FOLH1, CLEC12B, LRRC66, DEFB104B, PEX12, CTAGE4, RALBP1, ARFIP2, SETMAR, SOX21, VWA3A, ACTN1, SRSF4, C2CD2L, GRIN1, KRTAP10-7, MAD2L1, FBXL16, PIK3R6, PTN, ZNF546, IMPDH1, SCAMP5, NTNG1, FMO1, FRY, FCRLB, SLC7A6OS, RECK, SSBP3, OR2K2, SLITRK1, ZNF367, RIPPLY1, HADH, JPT1, UBAP2L, EFTUD2, ST3GAL6, FOXR2, OR4E2, KIF13A, SCUBE3, SMIM19, PTGES, CGN, PLET1, CHD1, POLR3K, LHX5, MTERF1, MATR3, LHX9, HIGD1B, EDIL3, SLAMF9, EPHA3, SYNDIG1L, MGAT3, IRF5, WNT10A, FBXO25, DEFB103A, HRH4, BEX1, HSD17B3, CADM4, CGNL1, TLR3, ZC3H12B, KDM2A, GNG5, CPNE8, C1QTNF12, ARSJ, CCDC88B, PTPRE, ZDHHC19, CTNNA1, DOCK7, AGA, SECTM1, OR6C74, CST1, NOL6, FBXO11, MVK, NALF2, PUF60, TRIM3, ARHGAP40, C2CD4B, UBE2B, VDR, RPF1, BRINP2, GABBR2, LMX1B, YPEL2, NF2, SYT1, ZNF727, FBLN7, DGKH, PITPNM3, VCL, REEP4, MKNK1, PLPP3, NR4A3, KBTBD11, NDUFAF3, ARHGAP24, POLL, NKX2-1, SERPINB3, CYP27C1, GPRC6A, DIAPH3, MSANTD1, IMPACT, CPS1, ANXA7, GCNT4, DDX17, KCMF1, PECAM1, TSSK2, FGF1, OR13C8, OR2J3, OGFR, RNF115, NCOA7, MAGEL2, PCGF2, TRIM8, BMP3, EPHB1, NMI, CCNQ, CFAP45, C10orf71, ZNF580, NCAPG2, VEZF1, S1PR3, KCNA1, RHOBTB1, MTUS2, ZNF629, ETV4, PHKG2, FAM78B, PIP5K1A, DAP, ZFR2, ERC2, AP4B1, PRDM13, GOLGA6B, GABRA6, PLCH1, DCAF4, CCDC120, MCM6, NCS1, PPP2R3A, EDN2, SLPI, SLC10A7, SVIL, NAV2, IYD, KCNH4, CKMT1A, FMN2, GCFC2, TP53I11, MAP2K3, MITF, CELF4, SMAD1, PHPT1, RXRG, TMOD2, ZNF682, LGMN, SSX4B, TAOK2, ATP1B4, HRCT1, SLC22A23, TFAM, ADO, BOK, IL17RE, ELAC1, AMOTL1, UGT2B11, RIMS3, ZDHHC20, CD300LG, POU3F2, FGD2, SIK3, NUP133, CAMKK1, ZNF211, HPD, CCDC112, RABL2A, SPDEF, PTBP2, SPTB, DAW1, GPR162, ARHGAP30, TRIM4, C21orf91, DTNB, CD302, SSX4, GPR25, HMOX1, ASGR1, METTL1, NLN, GLI2, GPHB5, MARCHF5, ABCA2, TMOD1, SPATS1, F11R, VPS41, ATP11A, RIN2, XRCC3, ERICH4, LIMS1, CUBN, CALHM3, PRY2, ZNF790, DDX52, DSEL, CYB561D1, SMARCA1, GPIHBP1, SNAPC1, PDIA5, TFE3, ZNF704, LAD1, IL11RA, PPP1R9A, CACNA1D, SLC49A3, CDH9, BCORL1, ZNF804B, SLC31A2, THRB, OTUD5, KRTAP5-7, TMPRSS4, OR5L1, FSD1, ZNF362, C1QTNF6, YTHDC1, MIOS, DAZAP1, MIDEAS, RGN, LPCAT1, MAGEA1, MTUS1, LSG1, AMMECR1L, CFAP161, SIRPG, HOXA3, DNAJC30, RAB7A, XCR1, CBFB, ZFAND2B, DYM, LIN52, INF2, BET1L, NMNAT3, KIR2DL4, TRABD, RBM44, IL22, SLC30A3, ACAP1, KCNN1, CDH20, SLC26A6, PLXNA2, MLXIP, MFAP5, OR52B4, TRPM8, CDSN, GSG1, TM9SF3, TACR3, CHRM1, SOD2, UTP4, B4GALT4, TMEM234, POU4F1, SUPT20HL2, ZFHX3, ZMYND11, CAMK2G, TARS2, DCUN1D1, ZNF280B, IKBKE, PLK5, GPR88, APOO, TMEM207, SH3BP4, ZNF829, CDYL2, ALKBH4, CPAP, RUFY1, HDAC3, ARRDC3, UPK1B, ARHGAP28, KIAA1217, ELOF1, MAPK4, MLC1, PHB1, CDH11, GJC2, PKIB, RGPD3, DPP10, GATA2, CAMP, ELP2, DEFB103B, UXT, SCN1A, SLC1A5, RHOXF1, SEBOX, HEPHL1, MLIP, FAM3D, UPF3A, CCDC144A, DSCAM, SMARCD3, SIK1, PAX3, SAP130, CCDC6, AHNAK, PON2, RNF216, TJP2, LAIR2, RGS10, PRG4, H2AC4, AMER1, KCNJ1, ZNF628, CFAP46, ANKHD1-EIF4EBP3, RTN1, CPNE5, MMP16, NTNG2, SLC27A5, ABLIM1, ANPEP, SLC5A4, UVSSA, SGCA, NREP, GRIK2, IDI1, SFRP1, HPF1, TRIP13, CABP5, NOC4L, CMIP, IL17D, ZBTB8B, CLMB, CORO2A, CLEC2L, ACADVL, IRX2, ANK3, KLHDC10, GFRA2, OSGIN1, SLC22A4, MATN2, ADPGK, SH3RF1, DUSP26, RORC, SMARCE1, SLC5A9, EXOSC3, HOPX, CIB4, CXCR4, DGCR6L, RAPGEF1, GABRA4, IL1RAPL2, PHLDB2, ATP4A, ROPN1, AMPH, ANG, SLC2A3, DCST1, PSD4, CPEB2, TMEM143, RBMS1, LRRC7, OR1B1, SLC9A2, ZNF665, CSMD2, GFI1, BRD3OS, HOXA4, FBH1, ZNF782, CMSS1, BIRC3, NIFK, PRAP1, PF4V1, EBAG9, ITGB5, SERPINB9, GPATCH2, ACADL, BMPER, NCKAP5L, ACSM3, YPEL1, C8orf34, PCIF1, RCN1, OCIAD1, CNGA1, HECW1, ASB1, COL17A1, KDM6B, FAT3, RGS14, MIA3, IGSF8, POU2AF3, MAD2L2, ESRRG, CD8B, GALNT10, MAP10, TM2D1, UBXN6, S100A8, AMIGO1, NCR3LG1, TENT4B, ARHGEF18, TCOF1, ZNF479, LARP7, STAB2, RLN2, RPGRIP1, CCDC170, MYL2, PDPN, TPM3, OR7D2, CCDC196, RASL10A, ETS1, GP1BA, KBTBD6, PRDM7, MEIS2, NOVA1, ASAP1, ZNF251, TNRC6A, SRPK3, SEMA6C, ZDHHC3, C8orf74, RUNDC3B, CYP2D7, BCL11B, SIX2, USB1, IL1B, TAF7L, FERMT3, ZNF324B, GSDMB, SLC7A1, EXT2, MICA, CSNK1E, SPAG11B, ANKLE1, SDCBP2, PPP1R17, SPI1, SNX32, MNMIP1, NDUFS6, FAT1, XKR7, ISLR2, FOXO3, THSD1, EXTL2, CDAN1, RERE, BOD1L1, CREB3L1, ALDH1L2, SNED1, COL6A2, CYP2U1, CDR2, WNT2B, PAQR8, COMMD3, SLC3A1, CAV3, UGT1A8, ITM2C, SCYL2, MRPS11, HTRA1, UNC5D, TRPV2, SERPINA1, SCGB2A1, LMNTD2, AKNA, SAMD7, LDLR, QKI, GMDS, TAS1R1, CENPN, METRN, HSD17B10, IL20RB, MS4A14, FZD3, SMAD5, SAXO1, ZNF90, PIK3C2G, PLOD2, MBD5, NAPA, CYP2R1, SH2B1, CC2D2B, PIEZO1, SELENOI, LRRC55, ARFRP1, H2AC21, CACNG5, SHC3, PPP2R3B, DGCR2, PSMD7, CCL24, MYL1, EGR4, METTL8, CDA, IDH1, STIM1, SSTR2, DSP, ZNF442, PITX3, ZNF70, PHF10, CYP26A1, EGFLAM, COL4A6, SLC6A9, LMNB1, FREM3, RBMY1E, SEMA6A, MID1, FST, PAQR7, NCOR1, EPHB4, SRGAP1, NAA50, PRKCH, NEFH, CABP1, IL1R2, OXGR1, OPRD1, ROBO3, RHOG, PTH1R, CMC1, EML2, CYP7B1, RBM10, RBM19, KLHL15, ATG10, ROPN1B, MTNR1B, PTCHD3, NSD1, TCEAL1, H3C14, CCL4L1, LAMB2, TRPV3, TMEM125, E2F2, PABPC1L2B, ATP13A3, CLCA1, VAMP5, VPS4A, SH2D4B, POFUT1, CAPN5, SVEP1, TFDP1, OBSL1, NCK2, CAMK1G, ELF4, CCDC134, TERB1, VPS8, ACTR10, CCN5, PRPF40A, PPM1K, RAB3A, CXCL3, ZBTB44, ESCO1, PLAC8, SCP2, SNX14, GPR151, C1QA, CD300LD, DDX47, NFKBIE, KCND3, CEP295, SYCE1, CCZ1B, DMWD, PLEKHB1, RNF145, EMC2, ANKRD1, FHIT, PRRG1, SMARCAL1, BARX2, TAAR2, FN1, PTPRR, ATP5PF, INPP5D, LY6D, CANT1, SDF2, SLC41A1, FAM110B, POLRMT, PLSCR1, XRCC5, RASSF4, PISD, ZBTB32, TOB2, PSMC2, MRPL47, TNFSF14, PLCE1, FAM156B, PNPLA7, IL1A, DGKK, PDGFC, ACVR1B, PIAS2, AIFM1, H2BC21, FBXO9, NCAPD3, PRP4K, FYN, CYBA, COL14A1, SELENOO, CXCL12, SLAIN2, TUBB8, SLC45A3, ZNF354A, THOC6, UBE2NL, MAP3K3, ARL4C, CD40LG, TACC2, FSCN1, KIF18A, LYPLA1, GLT8D2, JAM2, GPC4, CDH18, NCAPG, KIAA0513, TMEM141, H3C12, SKIC3, B4GALT2, CERS6, FYRD1, PPIP5K1, NSF, GSAP, ACOT11, NFKB1, FAM241A, FNTB, DACT1, SLAMF8, ILDR2, OR4C3, CHRM4, TPM4, DNMT3A, FCHSD2, MFSD11, TSPY3, CPNE9, SPRY2, PAX9, POU3F4, PCLO, NFATC2, ZNRF3, PRDM8, CTSC, ADARB1, ITGAL, CRABP2, POLR2B, CACNA1F, SLC7A14, CTNS, SNX25, ESR2, BCL9, TBC1D10B, GARIN1A, CRISP3, BRAT1, NRIP3, IL22RA2, CFAP210, ZIC4, ZNF706, IL6, PDE4B, HNRNPD, HES5, DPF3, CUZD1, SLC12A9, ZFYVE21, ABHD2, LRRN1, NEUROD1, CECR2, DBNDD1, ST13, OR6C4, ANP32B, ZBTB3, OR2T29, SORBS3, ARPC5L, C1GALT1, ANKH, SNX15, MOB3C, SPIN2A, TAS2R10, LMO2, LINGO3, RAVER1, GUCA2B, GSTT4, OR10P1, URAD, PPP1R7, GUCA1B, HFE, NACC2, ERICH3, IGBP1, TTR, MYH8, HNRNPH1, BAMBI, TGFBR2, IFNG, KLHDC7A, GREB1L, LRRC56, ARHGEF25, ARAP2, LCMT1, NPHP4, SGO2, SMN2, RENBP, SUGCT, FAM107B, TRPC6, ANKRD30A, GLIPR2, NUP155, ARX, HAUS7, CD44, ADGRD1, VAMP3, CEACAM8, CCND2, YJEFN3, INTS13, TBC1D22A, PEX10, PHF3, CD1A, ARMCX5, SYVN1, EYA2, PIGR, GOLGA8B, PROX1, PLEKHA6, P4HTM, RHOF, COL13A1, SPR, AKTIP, TUBA8, FGG, SERPING1, SRPX2, ADCYAP1R1, ADAMTS12, PLEKHF1, SKAP2, COP1, CFAP92, NBPF1, ZNF492, MAST3, RNASEH2C, PHACTR3, MLLT10, RNF215, COL5A1, CELSR1, FIGN, KIAA1143, ZNF777, SPIDR, ARMC7, TSLIG3B, IRAK3, FADS6, STAMBPL1, SCOC, SIAH1, ZNF521, GSTA3, CISH, IFI44L, TBCCD1, SLC39A11, GDF5, GCNT2, SOST, ERH, FABP1, PIWIL1, ROR1, TRO, RORA, SH3GL2, RALGAPB, SOX4, NEDD4L, APEX1, MTMR11, FIP1L1, OR13C9, PRRC2B, CCDC93, PCSK6, SLCO2B1, SAMD9L, LELP1, PDZK1, SCGB1C1, APOA4, GUCA1A, FNBP4, OVOL2, PNLIPRP1, FAM13B, PIK3R1, LGALS3, DNAH10, TUSC1, MDGA2, RGSL1, ADH5, GRK2, RPS27L, KANK3, FKBP4, ABTB1, MLX, CACNB2, TLNRD1, DNTTIP2, TRPC4AP, NUDT14, MICALL2, TSPY2, TP53TG3B, EVPLL, SLC39A4, NT5E, NLGN1, ATF7, UTP6, UFD1, AUH, KIFC3, GPR78, URGCP, NTM, LNX1, PLPBP, CSRNP2, DUS4L, PHF8, LPCAT3, SLC38A7, CTHRC1, ACADS, SMU1, ADGRF1, TAOK3, C1QTNF2, VAX2, CPLANE1, PLK1, KCNB2, DPT, WRAP53, SGTA, TOP6BL, PNPLA2, KIF23, ADRA1B, MC4R, CATSPER2, C6orf58, MANBAL, DPEP2, RCHY1, GLRA1, CPA4, SND1, POLD2, GTF2A1, NECAB1, SLC25A36, PSMF1, PPP2R5E, NDUFV2, LSM1, KCNAB1, UCKL1, RAI2, WWC1, THSD7A, NEU4, EPS8L3, UMODL1, DGKA, CEP97, PSG6

Column: Table_1.XLSX-SFARI_ROR_PC_dev_Cbr_ASD-Menashe_Cbr_ASD_genes
Caption: (e.g., ITPR1, NLGN1, NTRK2) or regulate processes affected in NDDs (e.g., CYP19A1, A2BP1, HSD17B10) (**Supplementary Table 1**)  Click here for additional data file
Genes (82): RPS6KA2, NBEA, AGAP1, SCN1A, SCN2A, CACNA1C, NTNG1, PLN, APC, RB1CC1, TSC2, RPL10, GALNT13, SUCLG2, DMD, FABP7, ALDH5A1, MECP2, NLGN3, NF1, RIMS3, SHANK3, AUTS2, CNTNAP2, CACNA1F, KCNMA1, RAB39B, IL1RAPL1, XPC, MBD4, DLGAP2, TSPOAP1, COP1, PCDH9, PRKN, AHI1, OR1C1, DPP10, SLC9A9, KIAA1586, CIMAP1D, PTEN, MBD3, AGMO, ST7, DIPK2A, FBXO40, CA6, ASTN2, FABP5, JMJD1C, SEZ6L2, TSC1, SLC6A8, REEP3, DMPK, MDGA2, IMMP2L, PTCHD1, DPP6, CACNA1H, MCPH1, FHIT, PCDH10, CADM1, NRXN1, DPYD, DHCR7, FMR1, GRPR, MBD1, NLGN4X, SLC4A10, RAPGEF4, CDKL5, AGTR2, NLGN1, CNTN4, UBE3A, ANKRD11, EIF4E, ARX
